Paper: PMC4085541
Gene lists read by software from the paper's tables and supplementary files (Rummagene). Names were converted to human gene symbols, whatever the organism studied; row order is not kept.

Column: gm563-S2.xlsx-Table_S1_-_PanCan12_Comparison-Table_S1_Combined_results_of_DOTS-Finder_for_12_cancer_types_PanCan12_BLCA_BRCA_OV_LUAD_LUSC_LAML_HNSC_UCEC_COAD-READ_KIRC_GBM
Caption: of the prediction ability of DOTS-Finder, we decided to compare the aggregated predictions for 1**2**  Additional file 2Table S1-S4. This file contains four tables that include all the results from the Pan-Cancer 12 analysis (Table S1), the results of DOTS-Finder for 30 cancer types (Table S2), the analysis and comparison of the results from other 4 cancer types (Table S3), and the comparative output of DOTS-Finder obtained from the complete LUAD dataset and the non-smoker LUAD subset (Table S4)  Click here for file
Genes (149): ABCC9, ACSM2B, ADAM2, ADGRB3, ADGRL4, AJUBA, AMER3, ANKRD36C, APC, ARHGAP35, ARID1A, ARID5B, ASXL1, ATRX, B2M, BAP1, BRCA1, C10orf71, CALR, CASP8, CBFB, CBX7, CDH1, CDK12, CDKN1A, CDKN1B, CDKN2A, CEBPA, CFAP47, CHD8, CHEK2, CHIT1, CLSTN2, COL11A1, CREBBP, CSMD3, CTCF, CTNNB1, CYP3A7, DNMT3A, DPPA4, EGFR, ELF3, EP300, EPB41L3, EPHA2, ERBB3, EZH2, F5, FAT1, FBXW7, FGFR3, FLG2, FLT3, FOXA1, FOXQ1, GATA3, GPS2, HNRNPK, HRAS, IDH1, IDH2, IFNA10, IK, IL18RAP, ITGA8, ITGAX, KCNB2, KCNJ18, KDM5C, KDM6A, KDR, KHDC3L, KIAA1549, KMT2C, KRAS, KRT5, KRTAP1-3, KRTAP5-5, LILRB4, MAP2K4, MAP3K1, MED23, MROH2B, MTOR, MYB, MYH8, NCOR1, NEFH, NF1, NFE2L2, NHLRC1, NME8, NOTCH1, NPAP1, NPM1, NRAS, NSD1, OR9G9, PABPC3, PBRM1, PHF6, PIK3CA, PIK3R1, PPP2R1A, PRB2, PRB3, PRDM9, PTEN, RAD21, RASA1, RB1, RBM10, RBM47, REG3G, RGS7, RIMS2, RPL22, RPL5, RPSA, RUNX1, RYR3, SEMA3E, SETD2, SF3B1, STAG2, STK11, TAAR5, TAS2R41, TBX3, TCF7L2, TET2, TNNT1, TP53, TPTE, TPTE2, TRABD2A, U2AF1, UBC, VHL, WT1, ZFHX3, ZFP36L1, ZNF208, ZNF479, ZNF513, ZNF750, ZNF814, ZNF844

Column: gm563-S2.xlsx-Table_S1_-_PanCan12_Comparison-Unnamed_1
Genes (501): ABI1, ABL1, ABL2, ACKR3, ACSL3, ACSL6, AFDN, AFF1, AFF3, AKAP9, AKT1, AKT2, ALDH2, ALK, AMER1, APC, ARHGAP26, ARHGEF12, ARID1A, ARID2, ARNT, ASPSCR1, ASXL1, ATF1, ATIC, ATM, ATP1A1, ATP2B3, ATRX, AXIN1, BAP1, BCL10, BCL11A, BCL11B, BCL2, BCL3, BCL6, BCL7A, BCL9, BCOR, BCR, BIRC3, BLM, BMPR1A, BRAF, BRCA1, BRCA2, BRD3, BRD4, BRIP1, BTG1, BUB1B, CACNA1D, CALR, CAMTA1, CANT1, CARD11, CARS1, CASP8, CBFA2T3, CBFB, CBL, CBLB, CBLC, CCDC6, CCNB1IP1, CCND1, CCND2, CCND3, CCNE1, CD274, CD74, CD79A, CD79B, CDC73, CDH1, CDH11, CDK12, CDK4, CDK6, CDKN2A, CDKN2C, CDX2, CEBPA, CEP43, CHCHD7, CHEK2, CHIC2, CHN1, CIC, CIITA, CLP1, CLTC, CLTCL1, CNBP, CNOT3, COL1A1, COX6C, CREB1, CREB3L1, CREB3L2, CREBBP, CRLF2, CRTC1, CRTC3, CSF3R, CTNNB1, CYLD, DAXX, DDB2, DDIT3, DDX10, DDX5, DDX6, DEK, DICER1, DNM2, DNMT3A, DUX4, EBF1, ECT2L, EGFR, EIF4A2, ELF4, ELK4, ELL, ELN, EML4, EP300, EPS15, ERBB2, ERC1, ERCC2, ERCC3, ERCC4, ERCC5, ERG, ETV1, ETV4, ETV5, ETV6, EWSR1, EXT1, EXT2, EZH2, EZR, FANCA, FANCC, FANCD2, FANCE, FANCF, FANCG, FAS, FBXO11, FBXW7, FCGR2B, FCRL4, FEV, FGFR1, FGFR2, FGFR3, FH, FHIT, FIP1L1, FLI1, FLT3, FNBP1, FOXA1, FOXL2, FOXO1, FOXO3, FOXO4, FOXP1, FSTL3, FUBP1, FUS, GAS7, GATA1, GATA2, GATA3, GMPS, GNA11, GNAQ, GNAS, GOLGA5, GOPC, GPC3, GPHN, H3-3A, H3-3B, H3C2, H4C9, HERPUD1, HEY1, HIP1, HLF, HMGA1, HMGA2, HNF1A, HNRNPA2B1, HOOK3, HOXA11, HOXA13, HOXA9, HOXC11, HOXC13, HOXD11, HOXD13, HRAS, HSP90AA1, HSP90AB1, IDH1, IDH2, IGH, IGK, IGL, IKZF1, IL2, IL21R, IL6ST, IL7R, IRF4, ITK, JAK1, JAK2, JAK3, JAZF1, JUN, KAT6A, KAT6B, KCNJ5, KDM5A, KDM5C, KDM6A, KDR, KDSR, KIAA1549, KIF5B, KIT, KLF4, KLF6, KLK2, KMT2A, KMT2C, KNL1, KRAS, KTN1, LASP1, LCK, LCP1, LHFPL6, LIFR, LMO1, LMO2, LPP, LRIG3, LYL1, MAF, MAFB, MALT1, MAML2, MAP2K1, MAP2K2, MAP2K4, MAX, MDM2, MDM4, MECOM, MED12, MEN1, MET, MITF, MLF1, MLH1, MLLT1, MLLT10, MLLT11, MLLT3, MLLT6, MN1, MNX1, MPL, MRTFA, MSH2, MSH6, MSI2, MSN, MTCP1, MUC1, MUTYH, MYB, MYC, MYCL, MYCN, MYD88, MYH11, MYH9, NACA, NCOA1, NCOA2, NCOA4, NDRG1, NF1, NF2, NFE2L2, NFIB, NFKB2, NIN, NKX2-1, NONO, NOTCH1, NOTCH2, NPM1, NR4A3, NRAS, NSD1, NSD2, NSD3, NT5C2, NTRK1, NTRK3, NUMA1, NUP214, NUP98, NUTM1, NUTM2A, NUTM2B, OLIG2, OMD, P2RY8, PAFAH1B2, PALB2, PATZ1, PAX3, PAX5, PAX7, PAX8, PBRM1, PBX1, PCM1, PCSK7, PDCD1LG2, PDE4DIP, PDGFB, PDGFRA, PDGFRB, PER1, PHF6, PHOX2B, PICALM, PIK3CA, PIK3R1, PIM1, PLAG1, PML, PMS1, PMS2, POT1, POU2AF1, POU5F1, PPARG, PPP2R1A, PRCC, PRDM1, PRDM16, PRF1, PRKAR1A, PRRX1, PSIP1, PTCH1, PTEN, PTPN11, PTPRC, RABEP1, RAC1, RAD21, RAD51B, RAF1, RALGDS, RANBP17, RAP1GDS1, RARA, RB1, RBM15, RECQL4, REL, RET, RHOH, RMI2, RNF213, RNF43, ROS1, RPL10, RPL22, RPL5, RPN1, RUNX1, RUNX1T1, SBDS, SDC4, SDHAF2, SDHB, SDHC, SDHD, SEPTIN5, SEPTIN6, SET, SETBP1, SETD2, SF3B1, SFPQ, SH2B3, SH3GL1, SLC34A2, SLC45A3, SMAD4, SMARCA4, SMARCB1, SMARCE1, SMO, SNX29, SOCS1, SOX2, SPECC1, SRGAP3, SRSF2, SRSF3, SS18, SS18L1, SSX1, SSX2, SSX4, STAG2, STAT3, STAT5B, STK11, SUFU, SUZ12, SYK, TAF15, TAL1, TAL2, TCEA1, TCF12, TCF3, TCF7L2, TCL1A, TENT5C, TERT, TET1, TET2, TFE3, TFEB, TFG, TFPT, TFRC, THRAP3, TLX1, TLX3, TMPRSS2, TNFAIP3, TNFRSF14, TNFRSF17, TOP1, TP53, TPM3, TPM4, TPR, TRA, TRAF7, TRB, TRD, TRIM24, TRIM27, TRIM33, TRIP11, TRRAP, TSC1, TSC2, TSHR, TTL, U2AF1, USP6, VHL, VTI1A, WAS, WDCP, WIF1, WRN, WT1, WWTR1, XPA, XPC, XPO1, YWHAE, ZBTB16, ZMYM2, ZNF331, ZNF384, ZNF521, ZRSR2

Column: gm563-S2.xlsx-Table_S1_-_PanCan12_Comparison-Unnamed_2
Genes (159): ABL1, AKT1, ALK, AMER1, APC, ARHGAP26, ARID1A, ARID2, ASXL1, ATM, ATP1A1, ATRX, AXIN1, BAP1, BCL6, BCOR, BIRC3, BRAF, BRCA1, BRCA2, CACNA1D, CALR, CARD11, CASP8, CBL, CBLB, CBLC, CD79A, CD79B, CDC73, CDH1, CDK12, CDKN2A, CEBPA, CIC, CNOT3, CREBBP, CRLF2, CSF3R, CTNNB1, CYLD, DAXX, DICER1, DNM2, DNMT3A, ECT2L, EGFR, EP300, ERBB2, EZH2, FAS, FBXO11, FBXW7, FGFR2, FGFR3, FLT3, FOXA1, FOXL2, FUBP1, GATA1, GATA2, GATA3, GNA11, GNAQ, GNAS, H3-3A, H3-3B, H3C2, HNF1A, HRAS, IDH1, IDH2, IL7R, JAK1, JAK2, JAK3, KCNJ5, KDM5C, KDM6A, KDR, KIT, KLF4, KLF6, KMT2C, KRAS, LMO1, MAP2K1, MAP2K2, MAP2K4, MAX, MED12, MEN1, MET, MLH1, MPL, MSH2, MSH6, MYD88, NF1, NF2, NFE2L2, NOTCH1, NOTCH2, NPM1, NRAS, NT5C2, PAX5, PBRM1, PDGFRA, PHF6, PHOX2B, PIK3CA, PIK3R1, POT1, PPP2R1A, PRDM1, PRKAR1A, PTCH1, PTEN, PTPN11, PTPRC, RAC1, RAD21, RB1, RET, RNF43, RPL10, RPL5, SETBP1, SETD2, SF3B1, SH2B3, SMAD4, SMARCA4, SMARCB1, SMO, SOCS1, SRSF2, STAG2, STAT3, STAT5B, STK11, SUFU, TENT5C, TERT, TET2, TNFAIP3, TNFRSF14, TP53, TRAF7, TRRAP, TSC1, TSC2, TSHR, U2AF1, VHL, WT1, XPO1, ZRSR2

Column: gm563-S2.xlsx-Table_S1_-_PanCan12_Comparison-Unnamed_3
Genes (293): ABCB1, ACVR1B, ACVR2A, ADAMTS2, ADCY1, ADORA2A, ADRA2A, AGAP6, AHDC1, AHNAK2, AJUBA, AKAP1, AKT1, AMPH, AMT, ANKRD11, APC, AR, ARHGAP11B, ARHGAP35, ARID1A, ARID5B, ASPM, ASXL1, ATM, ATN1, ATP10A, ATR, ATRX, AXIN2, B3GNT9, B4GALT3, BAP1, BAZ2A, BCLAF1, BRAF, BRCA1, BRCA2, BSN, CACNA1C, CASP8, CBFB, CCDC88C, CCND1, CD248, CDH1, CDK12, CDKN1A, CDKN1B, CDKN2A, CDKN2C, CEBPA, CEPT1, CFH, CHEK2, CHST2, CNRIP1, COL18A1, COL24A1, COL5A2, CRACD, CREBZF, CRTC1, CSDE1, CTCF, CTNNB1, CUBN, DBR1, DCHS1, DEPDC4, DIDO1, DMD, DNMT3A, DOCK2, EGFR, EGR3, EIF4A2, ELF3, EMILIN1, EP300, EPB41L3, EPHA3, EPHB6, EPPK1, ERBB4, ERCC2, EZH2, FBN2, FBXW7, FGFR2, FGFR3, FLT3, FOXA1, FOXA2, GATA3, GLUD2, GNB2, GPRIN1, GPS2, GRIN3A, H1-2, H2BC5, H3-5, HASPIN, HGF, HLA-A, HLA-B, HMGXB4, ICE1, IDH1, IDH2, IK, IL17RA, IL32, IP6K2, IRS2, ITPRIPL1, KDM5C, KDM6A, KDM6B, KEAP1, KIF26B, KIFC3, KIT, KMT2C, KMT5B, KRAS, LEPR, LIFR, LILRA2, LMTK3, LRRC4B, LRRK2, LUM, MACF1, MAGEE1, MAP2K4, MAP3K1, MAPK8IP1, MARCKS, MARCKSL1, MECOM, METTL14, MME, MN1, MRPS30, MS4A14, MTOR, NAF1, NAV3, NBEA, NBPF1, NBPF10, NBPF9, NCOR1, NF1, NFE2L2, NFE2L3, NLRP3, NOTCH1, NPM1, NRAS, NSD1, NSUN4, NUMA1, OBSCN, P2RY10, PABPC1, PBRM1, PCBP1, PCDHGA6, PCDHGB2, PCDHGB6, PCMTD1, PDGFRA, PHF23, PHF6, PHLDA1, PIK3CA, PIK3CG, PIK3R1, PLEC, PLIN4, PLXNA4, PODXL, POLQ, POTEF, POTEM, PPP2R1A, PRDM2, PRR12, PRX, PSEN1, PSPH, PTEN, PTPN11, RAD21, RAD54L, RASA1, RB1, RBM12B, RGPD4, RIMBP3, RLIM, RPL22, RPL5, RPSA2, RTN1, RUNX1, RYR1, SCAF1, SDR39U1, SETBP1, SETD2, SF3B1, SFMBT2, SGCB, SGK1, SIN3A, SLC50A1, SLC61A1, SMAD2, SMAD4, SMC1A, SMC3, SMYD4, SNED1, SNX21, SOWAHD, SOX17, SOX9, SPEN, SPOP, STAG2, STK11, SYNE1, TAF1, TAF1L, TBL1XR1, TBX3, TCF7L2, TET2, TGFBR2, TGIF1, TGOLN2, THBS2, THEMIS, TICAM1, TLR4, TMEM200A, TMEM63A, TMEM79, TNFAIP6, TNFRSF10C, TNRC18, TP53, TRIOBP, TRIP11, TSHZ2, TSHZ3, TTN, TUBB4B, TXNIP, U2AF1, UNC13D, USP9X, VCAM1, VEZF1, VHL, WT1, YBEY, ZDBF2, ZFHX3, ZFP36L1, ZFP36L2, ZNF335, ZNF469, ZNF578, ZNF579, ZNF595, ZNF624, ZNF626, ZNF628, ZNF658, ZNF703, ZNF711, ZNF737, ZNF814, ZNF844, ZNF845, ZNF91, ZXDA, ZXDB

Column: gm563-S2.xlsx-Table_S1_-_PanCan12_Comparison-Unnamed_4
Genes (355): AARS1, ABCB1, ABCC3, ABI3BP, ACE, ACTB, ACTG1, ACVR1B, ACVR2A, ADAM10, ADAMTS2, ADHFE1, ADSL, AFDN, AGBL5, AHCYL2, AJUBA, AKAP9, AKT1, AMY2B, ANK3, ANKHD1, ANKHD1-EIF4EBP3, ANKRD12, ANKRD6, APAF1, APC, ARAP3, ARHGAP35, ARHGEF6, ARID1A, ARID2, ARID5B, ASH1L, ASXL1, ATF7IP, ATG13, ATG4A, ATM, ATP11B, ATP7A, ATR, ATRX, AXIN2, B2M, BAP1, BAZ2A, BBX, BLM, BLTP1, BRCA1, BRCA2, CACNA1A, CACNA1H, CAD, CAP1, CAPN3, CARM1, CASP8, CAST, CBFB, CCAR1, CCDC120, CCDC30, CCND1, CD300LB, CDC73, CDH1, CDK12, CDKN1A, CDKN1B, CDKN2A, CEBPA, CFH, CHD3, CHD4, CHD8, CLTC, CNOT1, CNOT3, COLQ, COPS4, CREM, CRIM1, CSNK1G3, CTCF, CTNNB1, CTNND1, CTTN, CUL1, CUL3, CUX1, CYC1, CYLD, DAB2IP, DDX3X, DEPDC5, DGKE, DHX34, DHX35, DHX9, DICER1, DIP2A, DIS3L2, DNM3, DNMT3A, DOCK4, DOT1L, DPP8, DST, EARS2, EEF1A1, EGFR, ELF3, EMSY, EP300, ERCC2, FBN2, FBXW7, FCHO2, FES, FGFR2, FGFR3, FHOD3, FLT3, FN1, FNDC3A, FOSL2, FOXA1, FOXA2, G3BP1, GAB3, GATA3, GCC2, GDI1, GIGYF2, GIMAP5, GLIPR1, GNAI1, GNAS, GOLGA5, GOT2, GTF2H1, H3-5, HERC1, HIVEP1, HLA-A, HLA-B, HMGXB4, HPS1, HRAS, HSP90AB1, IARS2, IDH1, IDH2, IFT88, ING1, INPP4A, KALRN, KCTD3, KDM5C, KDM6A, KEAP1, KLC4, KMT2A, KMT2C, KRAS, LARP1, LCLAT1, LEPR, LNX2, LONP2, LPP, LRP12, LTBP1, LUC7L2, LYN, LZTR1, MACF1, MAP1A, MAP2K4, MAP3K1, MAST2, MATK, MAX, MBD1, MBNL1, MED13, MED17, MEGF6, METTL14, MGA, MICAL1, MMP2, MSL3, MTM1, MTOR, MYB, MYCBP2, MYH9, MYO1D, NAA15, NAV3, NBEAL2, NCOR1, NEB, NEDD4L, NEK1, NELL2, NEO1, NEXN, NF1, NFE2L2, NMT2, NNT, NOTCH1, NPM1, NRAS, NSD1, NSD2, NSD3, NUP93, PABPC3, PABPC4, PACS2, PBRM1, PCBP1, PCDHGB6, PCSK6, PGM1, PHF6, PIK3CA, PIK3CB, PIK3R1, PIP5K1A, PITRM1, PKD2, PLCG1, PLCL1, POLE, POLQ, POLR3B, POR, POTEF, PPFIA4, PPP2R1A, PRPF38B, PRPF8, PSMD11, PTEN, PTPN11, PWP2, PYGM, QKI, QTRT1, RAB3GAP1, RABGAP1L, RAC1, RAG1, RALGAPA1, RANBP3, RASA1, RB1, RBFOX2, RBM10, RGS3, RNF111, RPL22, RPL5, RPSA2, RSRC1, RTF1, RUNX1, SCN8A, SEC23B, SELP, SEMA4F, SESN3, SETD2, SF3B1, SLC25A10, SLC27A2, SMAD2, SMAD4, SMARCA4, SMC1A, SMC4, SMCHD1, SNRPN, SOS1, SOX17, SPATA6, SPOP, SPTAN1, SRGAP1, STAG2, STIP1, STK11, STXBP1, SUZ12, SYNRG, TAF1, TANC2, TAOK2, TBC1D8B, TBX3, TCF12, TCF7, TCF7L2, TET2, TFDP1, TGFBR2, TJP2, TMTC2, TMTC3, TNPO1, TNRC6B, TOGARAM1, TOM1, TOP3A, TP53, TP53BP1, TRIO, TRIOBP, TTC21B, TTK, TUBA1A, TXNIP, U2AF1, UACA, UBE4A, UBN2, USP12, USP22, USP28, VEZT, VHL, WAC, WDR90, WT1, WWC2, ZC3H12B, ZEB2, ZFHX3, ZFP36L1, ZMYM2, ZMYM4, ZNF211, ZNF451, ZNF527, ZNF568, ZNF711, ZNF768, ZNF836, ZNF91

Column: gm563-S2.xlsx-Table_S1_-_PanCan12_Comparison-Unnamed_5
Genes (76): ACADS, ADORA3, AKT1, APC, B2M, BRAF, CASP8, CBFB, CDKN2A, CHEK2, CRISPLD1, CTCF, CTNNB1, DCP1B, DDHD2, DDX11, DNAH14, DNMT3A, DST, EGFR, ERBB2, FBXW7, FGFR2, FGFR3, FLT3, FOXA2, GNL3L, GOT2, GUSB, HRAS, HSPBAP1, IDH1, IDH2, KDM6A, KEAP1, KIT, KRAS, LUM, LZTR1, MAP2K4, MARS2, MAX, METTL14, MRPS31, MST1, NBPF10, NEK8, NFE2L2, NRAS, P4HB, PBX2, PIK3CA, PIK3R1, PPP2R1A, PSME3, PSPH, PTEN, RAC1, RANGAP1, RHEB, RPSA2, RUNX1, RXRA, SMAD4, SPATA6, SPOP, STK32B, TP53, U2AF1, VHL, WT1, ZFP36L2, ZNF165, ZNF181, ZNF814, ZNF844

Column: gm563-S2.xlsx-Table_S1_-_PanCan12_Comparison-Unnamed_6
Genes (105): ABL1, AFDN, AHCTF1, AHNAK, AHNAK2, ANAPC1, ANXA6, ARAF, ARHGAP32, ASPM, ATRX, BARD1, BAZ1B, BCL9L, BCLAF1, BRAF, CAST, CCND1, CDK12, CEP170, CHD7, CIC, CLIP1, CLTCL1, CNOT1, CNOT12, COBLL1, CRTC3, CTCF, CTNNB1, EEF1A1, EGFR, ERBB2, ERBIN, ESR1, FLNA, FLT3, HSPA8, HUWE1, IDH1, IDH2, INTS1, ITGA6, JMJD1C, KIF20B, KIT, KMT2A, LRRK2, MAP1B, MAP3K3, MAP4, MAST2, MCM7, MDC1, MDN1, MKI67, NAV1, NCOA3, NCOR1, NCOR2, NEB, NFE2L2, NIBAN2, NIPBL, NRAS, NSD2, NUP214, PCM1, PDS5A, PIK3R1, PLEC, PRKCD, PRRC2A, PTEN, PTPN11, PTPN13, PWP1, RAB11FIP5, RANBP2, RHOA, RIF1, RNF213, RPP38, SETX, SH3PXD2A, SLC3A2, SMARCAD1, SMC3, SPEG, SPEN, SRCAP, SRRM2, SSX2IP, STAT3, SVIL, SYNE1, TP53, TP53BP1, TPM1, TPR, UBE2Z, UTP14A, VHL, ZFHX3, ZMYND8

Column: gm563-S2.xlsx-Table_S1_-_PanCan12_Comparison-Unnamed_7
Genes (147): A2ML1, AADACL2, AARS2, ABCA9, ABCB1, ABCG4, AK9, AKAP9, AKT1, AMER1, ANKRD12, APC, ARID1A, ARID2, ATM, ATP1B4, ATRX, B2M, BAP1, BCOR, BLM, BLTP1, BLTP3B, BRAF, BRCA1, BRCA2, BUB1B, CASP8, CBFB, CCDC160, CCND1, CDH1, CDK12, CDKN1A, CDKN1B, CDKN2A, CEBPA, CHD4, CHEK2, COL11A1, CREB1, CTCF, CTNNB1, DDX5, DMD, DNAH12, DNMT3A, EGFR, ELF3, EP300, ERBB2, ERCC2, EWSR1, FANCA, FAT1, FBXO11, FBXW7, FGFR2, FGFR3, FLT3, GATA3, GNAS, GOLGA5, GPHN, GPS2, HLA-A, HOXC13, HRAS, IDH1, IDH2, JAK2, KDM5C, KDM6A, KEAP1, KIT, KMT2C, KRAS, LCP1, MAP2K4, MAP3K1, MAP3K4, MED12, MEF2A, MLLT10, MLLT3, MSN, MYB, MYH9, NCOA3, NCOA4, NEFH, NF1, NFE2L2, NIN, NONO, NOTCH1, NPM1, NR1H2, NR4A2, NRAS, NUMA1, NUP98, PBRM1, PDGFRA, PDYN, PHF6, PHLDA1, PIK3CA, PIK3R1, PPP2R1A, PRKAR1A, PTEN, PTPN11, RAC1, RASA1, RB1, RBMX, RNF43, RPGR, RPL5, RUNX1, SEMG1, SETD2, SF3B1, SMAD2, SMAD4, SMARCA4, SNAP25, SPOP, STAG2, STK11, SUZ12, TBL1XR1, TBX3, TET2, TP53, TPRX1, TRIM7, TSC2, U2AF1, VHL, WRN, WT1, ZFP36L1, ZNF132, ZNF300, ZNF750

Column: gm563-S2.xlsx-Table_S1_-_PanCan12_Comparison-Unnamed_8
Genes (152): ACTG1, ACVR2A, ADGRL4, AIM2, AKT1, AMER1, APC, ARHGAP36, ARID1A, ARID2, ARID5B, ATM, ATN1, ATRX, B2M, BAP1, BIVM, BRCA1, CASP5, CASP8, CBFB, CCAR1, CCM2, CCND1, CD5L, CDC50B, CDH1, CDKN1A, CDKN1B, CDKN2A, CEBPA, CHD4, CHEK2, CIRBP, CNOT4, COX19, CPEB1, CSNK2A1, CTCF, CTNNB1, CYB5B, DNMT3A, DPRX, EGFR, EIF4A2, ELF3, EPHA2, FAR1, FAT1, FBXW7, FGFR2, FLT3, FOXA1, GALNT13, GATA3, GNG2, GPS2, H2AC17, H3C2, HLA-B, HNRNPK, HRAS, IDH1, IDH2, KCNMB4, KCNN3, KDELR3, KDM5C, KDM6A, KEAP1, KEL, KIAA1755, KIT, KMT2C, KRAS, KRTAP5-5, MAP2K4, MAP3K1, MBD4, MORC4, MSMB, MT1H, MTM1, MUC20, MUC7, MYB, NCOR1, NEFH, NF1, NFE2L2, NOTCH1, NPFFR2, NPM1, NRAS, NSD1, ODF1, PBRM1, PHF6, PIGZ, PIK3CA, PIK3R1, PPP2R1A, PRB2, PSAT1, PTEN, PTPA, PTPN11, RAD21, RASA1, RB1, REG1B, RIMS2, RPL22, RPL5, RUNX1, RWDD1, S100A3, SARM1, SEC63, SEMG1, SETD2, SLAMF7, SLC22A14, SMAD2, SMAD4, SOX9, SPOP, SPRR3, STAG2, STK11, STK31, SULF1, TAS2R43, TBL1XR1, TBX3, TCF7L2, TET2, TGFBR2, THEMIS, TMED10, TNFAIP6, TP53, TRAT1, TRIB1, U2AF1, VHL, WT1, XCL1, ZFP36L1, ZNF492, ZNF513, ZNF750

Column: gm563-S2.xlsx-Table_S1_-_PanCan12_Comparison-Unnamed_9
Genes (432): AARS1, AARS2, ABCB1, ABL1, ACTB, ACTG1, ACVR1B, ACVR2A, ADAM10, ADCY1, ADORA2A, AFDN, AHCTF1, AHCYL2, AHDC1, AHNAK, AHNAK2, AJUBA, AK9, AKAP9, AKT1, AMPH, ANAPC1, ANKRD11, ANKRD12, ANKRD6, ANXA6, APAF1, APC, AR, ARAF, ARHGAP32, ARHGAP35, ARHGEF6, ARID1A, ARID2, ARID5B, ASPM, ASXL1, ATF7IP, ATG13, ATM, ATR, ATRX, AXIN2, B2M, BAP1, BARD1, BAZ1B, BAZ2A, BCL9L, BCLAF1, BCOR, BLM, BLTP1, BLTP3B, BRAF, BRCA1, BRCA2, BUB1B, CAD, CARM1, CASP8, CAST, CBFB, CCAR1, CCND1, CDC73, CDH1, CDK12, CDKN1A, CDKN1B, CDKN2A, CDKN2C, CEBPA, CEP170, CFH, CHD3, CHD4, CHD7, CHD8, CHEK2, CIC, CLIP1, CLTC, CLTCL1, CNOT1, CNOT12, CNOT3, COBLL1, COL18A1, CREB1, CRTC1, CRTC3, CSDE1, CTCF, CTNNB1, CTNND1, CTTN, CUL1, CUL3, CUX1, CYC1, CYLD, DAB2IP, DCP1B, DDX3X, DDX5, DHX9, DICER1, DIDO1, DIS3L2, DMD, DNM3, DNMT3A, DOCK2, DOCK4, DOT1L, DST, EEF1A1, EGFR, EIF4A2, ELF3, EP300, EPB41L3, EPHA3, EPHB6, EPPK1, ERBB2, ERBB4, ERBIN, ERCC2, ESR1, EWSR1, EZH2, FANCA, FBN2, FBXO11, FBXW7, FCHO2, FES, FGFR2, FGFR3, FLNA, FLT3, FN1, FOSL2, FOXA1, FOXA2, G3BP1, GAB3, GATA3, GDI1, GIGYF2, GNAI1, GNAS, GNL3L, GOLGA5, GOT2, GPHN, GPS2, GRIN3A, GTF2H1, H1-2, H2BC5, H3-5, HERC1, HGF, HLA-A, HLA-B, HMGXB4, HRAS, HSP90AB1, HSPA8, HUWE1, IARS2, ICE1, IDH1, IDH2, IK, ING1, INPP4A, INTS1, IRS2, ITGA6, JAK2, JMJD1C, KALRN, KDM5C, KDM6A, KDM6B, KEAP1, KIF20B, KIFC3, KIT, KMT2A, KMT2C, KRAS, LCP1, LEPR, LIFR, LPP, LRRK2, LTBP1, LUC7L2, LUM, LYN, LZTR1, MACF1, MAP1A, MAP1B, MAP2K4, MAP3K1, MAP3K3, MAP3K4, MAP4, MAPK8IP1, MARCKSL1, MAST2, MATK, MAX, MCM7, MDC1, MDN1, MECOM, MED12, MED13, MED17, MEF2A, MEGF6, METTL14, MGA, MICAL1, MKI67, MLLT10, MLLT3, MME, MMP2, MN1, MSN, MST1, MTM1, MTOR, MYB, MYCBP2, MYH9, MYO1D, NAA15, NAV1, NAV3, NBEA, NBPF10, NCOA3, NCOA4, NCOR1, NCOR2, NEB, NEDD4L, NEK1, NEK8, NF1, NFE2L2, NIBAN2, NIN, NIPBL, NLRP3, NMT2, NONO, NOTCH1, NPM1, NR1H2, NR4A2, NRAS, NSD1, NSD2, NSD3, NUMA1, NUP214, NUP93, NUP98, P4HB, PABPC1, PABPC4, PBRM1, PCBP1, PCM1, PDGFRA, PDS5A, PHF6, PHLDA1, PIK3CA, PIK3CB, PIK3CG, PIK3R1, PIP5K1A, PLCG1, PLEC, POLE, POTEF, PPFIA4, PPP2R1A, PRDM2, PRKAR1A, PRKCD, PRPF8, PRRC2A, PRX, PSEN1, PSMD11, PSME3, PTEN, PTPN11, PTPN13, PWP1, QKI, RAB11FIP5, RAC1, RAD21, RAG1, RALGAPA1, RANBP2, RANBP3, RANGAP1, RASA1, RB1, RBFOX2, RBM10, RBMX, RHEB, RHOA, RIF1, RNF111, RNF213, RNF43, RPGR, RPL22, RPL5, RPP38, RPSA2, RSRC1, RUNX1, RXRA, SEC23B, SETD2, SETX, SF3B1, SGK1, SH3PXD2A, SIN3A, SLC25A10, SLC3A2, SMAD2, SMAD4, SMARCA4, SMARCAD1, SMC1A, SMC3, SMC4, SMCHD1, SMYD4, SOS1, SOX17, SOX9, SPATA6, SPEG, SPEN, SPOP, SPTAN1, SRCAP, SRRM2, SSX2IP, STAG2, STAT3, STIP1, STK11, SUZ12, SVIL, SYNE1, TAF1, TANC2, TBL1XR1, TBX3, TCF12, TCF7, TCF7L2, TET2, TFDP1, TGFBR2, TGIF1, TGOLN2, TICAM1, TJP2, TLR4, TNFRSF10C, TNPO1, TOM1, TOP3A, TP53, TP53BP1, TPM1, TPR, TRIM7, TRIO, TRIP11, TSC2, TTK, TUBA1A, TXNIP, U2AF1, UBE2Z, UBE4A, USP28, USP9X, UTP14A, VEZT, VHL, WRN, WT1, ZEB2, ZFHX3, ZFP36L1, ZFP36L2, ZMYM2, ZMYM4, ZMYND8, ZNF132, ZNF300, ZNF451, ZNF703, ZNF814, ZNF844, ZNF91

Column: gm563-S2.xlsx-Table_S2_-_30_cancer_type-Unnamed_1
Genes (7): APC, KRAS, KRTAP1-3, NRAS, SMAD4, TGIF1, TP53

Column: gm563-S2.xlsx-Table_S2_-_30_cancer_type-Unnamed_4
Genes (20): ACSM2B, ADAM2, ADGRB3, ADGRL4, CDKN2A, CLSTN2, COL11A1, CSMD3, DNAH5, DPPA4, EPB41L3, MROH2B, MYH8, NFE2L2, PRIM2, PTEN, RB1, REG3G, TP53, ZNF208

Column: gm563-S2.xlsx-Table_S2_-_30_cancer_type-Unnamed_7
Genes (12): ARID1A, ARID5B, CTCF, CTNNB1, IK, KRAS, PIK3R1, PPP2R1A, PTEN, RPL22, TP53, ZFHX3

Column: gm563-S2.xlsx-Table_S2_-_30_cancer_type-Unnamed_10
Genes (8): BRCA1, CDK12, IL21R, NF1, PPP2R1A, RB1, SNTG1, TP53

Column: gm563-S2.xlsx-Table_S2_-_30_cancer_type-Unnamed_13; gm563-S2.xlsx-Table_S4_-_LUAD_and_NS-LUAD-Unnamed_4
Genes (13): CDKN2A, CFAP47, COL11A1, EGFR, KRAS, NPAP1, PNLIP, RBM10, SMARCA4, STK11, TAAR5, TP53, TPTE

Column: gm563-S2.xlsx-Table_S2_-_30_cancer_type-Unnamed_16
Genes (13): APC, AR, CDKN1B, CTNNB1, FOXA1, GPATCH4, KDM6A, LPAR1, NKX3-1, OR2T35, PTEN, SPOP, TP53

Column: gm563-S2.xlsx-Table_S2_-_30_cancer_type-Unnamed_19
Genes (18): ADGRD1, ARID1A, CDH10, CHGB, CTNNB1, GABRQ, GNAS, KANSL1, KMT2C, KRAS, MEN1, MYH6, PRAMEF11, RNF43, SF3B1, SMAD4, TEX2, TP53

Column: gm563-S2.xlsx-Table_S2_-_30_cancer_type-Unnamed_22
Genes (22): ABCC9, AMER3, ATRX, CHD8, EGFR, IDH1, KCNB2, KHDC3L, NBPF9, NF1, NOX4, PIK3CA, PIK3R1, PIK3R5, PTEN, RB1, RPL5, STAG2, TP53, TPTE2, TRABD2A, ZNF431

Column: gm563-S2.xlsx-Table_S2_-_30_cancer_type-Unnamed_25
Genes (17): BAP1, GFRAL, KDM5C, MTOR, MUC2, MUC4, NF2, NFE2L2, PBRM1, PTEN, SETD2, SMARCA4, SMARCB1, SPAM1, STAG2, TP53, VHL

Column: gm563-S2.xlsx-Table_S2_-_30_cancer_type-Unnamed_28
Genes (14): BAP1, KDM5C, MTOR, MUC2, MUC4, OR5H1, PBRM1, SCAF4, SETD2, SMARCA4, SPAM1, TP53, TRIM51, VHL

Column: gm563-S2.xlsx-Table_S2_-_30_cancer_type-Unnamed_31
Genes (15): ATP10A, CDC27, DARS1, IL32, KDM6A, MET, NF2, NFE2L2, OGG1, PCF11, SAV1, SCAF11, SETD2, SMARCB1, SRCAP

Column: gm563-S2.xlsx-Table_S2_-_30_cancer_type-Unnamed_37
Genes (18): B2M, BRAF, C10orf71, CCDC141, CDKN2A, DNAH7, HNRNPCL1, IDH1, MUC16, NPAP1, NRAS, PRB3, PTEN, RAC1, RGPD4, TP53, TRIOBP, WHR1

Column: gm563-S2.xlsx-Table_S2_-_30_cancer_type-Unnamed_40
Genes (8): ATRX, CIC, EMG1, FUBP1, IDH1, IL32, TCF12, TP53

Column: gm563-S2.xlsx-Table_S2_-_30_cancer_type-Unnamed_43
Genes (13): ARID1A, CDKN2A, CNBD1, CNTNAP4, DOCK2, ELMO1, EPHA6, GABRA6, NYAP2, RYR3, SMARCA4, TP53, ZNF208

Column: gm563-S2.xlsx-Table_S2_-_30_cancer_type-Unnamed_46
Genes (16): ARID2, BCOR, CLEC12B, CREBBP, CTDNEP1, CTNNB1, DDX3X, FBXW7, GPS2, LDB1, SF3B1, SMARCA4, SMO, TBR1, TCF4, TP53

Column: gm563-S2.xlsx-Table_S2_-_30_cancer_type-Unnamed_49
Genes (5): ARID1A, PGM5, SEC31A, TP53, ZNG1A

Column: gm563-S2.xlsx-Table_S2_-_30_cancer_type-Unnamed_52
Genes (20): AJUBA, B2M, BAGE5, CASP8, CDKN2A, EP300, EPHA2, FAT1, FBXW7, HRAS, ITGA8, NFE2L2, NOTCH1, NSD1, PIK3CA, PRB3, RASA1, RHOA, TP53, ZNF750

Column: gm563-S2.xlsx-Table_S2_-_30_cancer_type-Unnamed_55
Genes (14): CIC, FARP2, FUBP1, HIVEP2, IDH1, KCNH6, LAX1, NOTCH1, PDCD6IP, PIK3CA, PKD1L2, RIN1, RNPEPL1, SLC26A3

Column: gm563-S2.xlsx-Table_S2_-_30_cancer_type-Unnamed_61
Genes (11): ARID1A, ATM, CHD2, KDM6A, LYN, MED12, MYD88, RPS15, SF3B1, SPEN, TP53

Column: gm563-S2.xlsx-Table_S2_-_30_cancer_type-Unnamed_67
Genes (28): ASXL1, BCL10, BCL2, BCOR, BRAF, BRINP2, CARD11, CCND3, CDC50A, CREBBP, EZH2, FLT3, FOXO1, ID3, IRF4, MEF2B, MYC, MYD88, NPM1, NRAS, PIM1, RUNX1, SF3B1, SGK1, TENT5C, TP53, WT1, ZRSR2

Column: gm563-S2.xlsx-Table_S2_-_30_cancer_type-Unnamed_70
Genes (25): ACTB, B2M, BCL2, BCR, BRAF, CARD11, CREBBP, DUSP2, ETS1, EZH2, FBXO11, HNRNPU, LCOR, MYC, MYD88, NFKBIA, PFN1, PIM1, SGK1, SMARCA4, STAT6, TNF, TNFRSF14, TP53, ZNF608

Column: gm563-S2.xlsx-Table_S2_-_30_cancer_type-Unnamed_73
Genes (9): ARID1A, GNAS, KMT2C, LAX1, NDC80, RNF43, ROBO2, SMAD4, TP53

Column: gm563-S2.xlsx-Table_S2_-_30_cancer_type-Unnamed_79
Genes (6): ALK, IL18RAP, LAX1, MYCN, SIGLEC1, ZNF717

Column: gm563-S2.xlsx-Table_S2_-_30_cancer_type-Unnamed_82
Genes (19): ACVR2A, ALB, ARID1A, ARID2, AXIN1, BRD7, CTNNB1, ERRFI1, IGSF10, NFE2L2, RPS6KA3, SIGLEC12, TP53, UBR3, USP25, VIM, WWP1, ZNF226, ZNF804B

Column: gm563-S2.xlsx-Table_S2_-_30_cancer_type-Unnamed_85
Genes (21): COL22A1, DIP2C, ELAVL2, HCN1, IL1RAPL2, IL26, KIF21A, MCF2, MNDA, MYH2, NLRP8, NPAP1, OR4K17, OR5B2, OR5F1, RB1, ROBO4, SLIT2, TP53, UBE2NL, ZIM3

Column: gm563-S2.xlsx-Table_S2_-_30_cancer_type-Unnamed_91
Genes (15): ACTG1, BRAF, CCND1, DTX1, EGR1, EZR, FGFR3, IDH1, KRTDAP, MOGAT3, NRAS, PLXDC2, SP140, TP53, TRAF2

Column: gm563-S2.xlsx-Table_S2_-_30_cancer_type-Unnamed_94
Genes (7): ATM, CACNA1E, CDKN1B, ERN2, LAX1, PRDM9, TP53BP1

Column: gm563-S2.xlsx-Table_S3_-_4_cancer_types-Unnamed_1
Genes (36): AK9, AKT1, AOAH, AQP7, ATN1, CASP8, CBFB, CDH1, CDKN1B, CTCF, FOXA1, GATA3, GNRH2, GPS2, H3C2, HNF1A, KMT2C, MAP2K4, MAP3K1, MED23, MEF2A, MYB, NCOR1, NCOR2, PIK3CA, PIK3R1, PTEN, RB1, RBMX, RUNX1, SF3B1, STXBP2, TBX3, TP53, UBC, ZFP36L1

Column: gm563-S2.xlsx-Table_S3_-_4_cancer_types-Unnamed_4
Genes (33): AFF2, AKT1, CBFB, CCND3, CDH1, CDKN1B, CLEC19A, CTCF, DCAF4L2, GATA3, GPR32, GPS2, KMT2C, MAP2K4, MAP3K1, NCOR1, NF1, OR6A2, PIK3CA, PIK3R1, PTEN, PTPN22, PTPRD, RB1, RPGR, RUNX1, RYR2, SF3B1, TBL1XR1, TBX3, TP53, USH2A, ZFP36L1

Column: gm563-S2.xlsx-Table_S3_-_4_cancer_types-Unnamed_5
Genes (24): AKT1, ARID1A, CBFB, CDH1, CDKN1B, CTCF, FOXA1, GATA3, KMT2C, KRAS, MAP2K4, MAP3K1, NCOR1, NF1, PIK3CA, PIK3R1, PTEN, RB1, RUNX1, SF3B1, TBL1XR1, TBX3, TP53, VEZF1

Column: gm563-S2.xlsx-Table_S3_-_4_cancer_types-Unnamed_6
Genes (33): AKT1, AOAH, ARID1A, ARID2, BRCA2, CBFB, CDH1, CDKN1B, CTCF, DUSP16, FOXA1, GATA3, HNF1A, KDM6A, KMT2C, MAP2K4, MAP3K1, MED23, MYB, NCOR1, NCOR2, NF1, PIK3CA, PTEN, RB1, RBMX, RUNX1, SETD2, SF3B1, TBL1XR1, TBX3, TP53, ZFP36L1

Column: gm563-S2.xlsx-Table_S3_-_4_cancer_types-Unnamed_7
Genes (37): ACVR1B, AKT1, ARID1A, CASP8, CBFB, CDH1, CDKN1B, CTCF, CUL4B, EP300, ERBB2, ERBB3, FGFR2, FOXA1, GATA3, GNPTAB, H3C2, KMT2A, KMT2C, KRAS, MAP2K4, MAP3K1, MED23, MYB, NCOR1, PIK3CA, PIK3R1, PTEN, RAB40A, RB1, RUNX1, SF3B1, SPEN, STAG2, TBL1XR1, TBX3, TP53

Column: gm563-S2.xlsx-Table_S3_-_4_cancer_types-Unnamed_10; gm563.nxml--Bladder_carcinoma_S_145_MNSp_177
Genes (16): BRAF, DICER1, DNASE2, DNMT3A, EMG1, HRAS, IL32, NRAS, PPM1D, PRDM9, PRG4, PTTG1IP, RPTN, TG, TMCO2, ZNF845

Column: gm563-S2.xlsx-Table_S3_-_4_cancer_types-Unnamed_13
Genes (6): BRAF, CHD2, DNMT3A, KMT2C, RPTN, TG

Column: gm563-S2.xlsx-Table_S3_-_4_cancer_types-Unnamed_16; gm563.nxml--Acute_myeloid_leukemia_S_196_MNSp_11
Genes (22): ASXL1, BCOR, CALR, CBFB, CBX7, CEBPA, DNMT3A, EZH2, FLT3, HNRNPK, IDH1, IDH2, NPM1, NRAS, PHF6, RAD21, RUNX1, STAG2, TET2, TP53, U2AF1, WT1

Column: gm563-S2.xlsx-Table_S3_-_4_cancer_types-Unnamed_19
Genes (23): BRINP3, CEBPA, DNMT3A, EZH2, FLT3, HNRNPK, IDH1, IDH2, KIT, KRAS, NPM1, NRAS, PHF6, PTPN11, RAD21, RUNX1, SMC1A, SMC3, STAG2, TET2, TP53, U2AF1, WT1

Column: gm563-S2.xlsx-Table_S3_-_4_cancer_types-Unnamed_20
Genes (22): ASXL1, CEBPA, DNMT3A, EZH2, FLT3, IDH1, IDH2, KIT, KRAS, NPM1, NRAS, PHF6, PTPN11, RAD21, RUNX1, SMC1A, SMC3, STAG2, TET2, TP53, U2AF1, WT1

Column: gm563-S2.xlsx-Table_S3_-_4_cancer_types-Unnamed_21
Genes (27): ASXL1, CEBPA, DNMT3A, EZH2, FLT3, IDH1, IDH2, KDM6A, KIT, KRAS, MXRA5, NPM1, NRAS, PDSS2, PHF6, PTPN11, RAD21, RUNX1, SMC1A, SMC3, SRSF2, STAG2, TENT4B, TET2, TP53, U2AF1, WT1

Column: gm563-S2.xlsx-Table_S3_-_4_cancer_types-Unnamed_24
Genes (27): ARID1A, CDKN1A, CREBBP, ELF3, ELP5, EP300, ERBB3, FAT1, FBXW7, FOXA1, FOXQ1, GCC2, GPS2, IRS4, KDM6A, KLF5, KMT2C, NFE2L2, NHLRC1, RARG, RB1, RPS6, SPTAN1, STAG2, TP53, TXNIP, ZNF513

Column: gm563-S2.xlsx-Table_S3_-_4_cancer_types-Unnamed_27
Genes (36): ANK2, ANK3, ARID1A, ATM, CHD6, CREBBP, CSMD3, ELF3, EP300, ERBB2, ERBB3, ERCC2, ESPL1, FAT4, FGFR3, HRAS, KALRN, KDM6A, KMT2A, KMT2C, KRAS, LAMA4, LRP2, NCOR1, NF1, NFE2L3, PDZD2, PIK3CA, PIK3R4, RB1, STAG2, SYNE1, SYNE2, TP53, TRAK1, TRRAP

Column: gm563-S2.xlsx-Table_S3_-_4_cancer_types-Unnamed_28
Genes (14): ARID1A, CDKN1A, ELF3, EP300, ERCC2, FBXW7, FGFR3, KDM6A, KMT2C, PIK3CA, PRX, RB1, STAG2, TP53

Column: gm563-S2.xlsx-Table_S3_-_4_cancer_types-Unnamed_29
Genes (18): ARHGAP35, ARID1A, ASXL2, CDKN1A, CREBBP, ELF3, EP300, FAT1, FBXW7, FOXQ1, KDM6A, KMT2A, KMT2C, PIK3C2B, RB1, STAG2, TP53, TSC1

Column: gm563-S2.xlsx-Table_S3_-_4_cancer_types-Unnamed_30
Genes (32): ARID1A, BCLAF1, C3orf70, CDKN1A, CDKN2A, CREBBP, DDX5, ELF3, EPHA2, ERBB3, ERCC2, EZR, FBXW7, FGFR3, FOXQ1, HRAS, KDM6A, KMT2C, MGA, NFE2L2, PHF6, PIK3CA, RB1, RHOA, RXRA, SETD2, SNX25, STAG2, TBC1D12, TGFBR2, TP53, TSC1

Column: gm563-S2.xlsx-Table_S4_-_LUAD_and_NS-LUAD-Unnamed_1
Genes (52): AQP10, BROX, CASP8, CEBPZ, COL25A1, CR2, DPY19L2, ECI1, EFCAB12, EGFR, FKBP2, GRM1, HSD17B6, HSPA5, IL32, ITGA2B, JHY, KCNMB1, KEAP1, KRAS, MC5R, MCF2, MET, NBPF1, NCKIPSD, NDUFAF3, OR14A16, OR1M1, OR2T4, OR2W3, OR4C16, OR52I1, OR5B3, PAPPA2, PAQR9, PLD2, PLP2, PROKR2, PSG3, PSME2, RBM10, REG1B, RPL5, SDHA, SETD2, SMAD4, SPTA1, STK11, TP53, TRB, UXS1, WRN

Column: gm563.nxml--Unnamed_6
Caption: in Additional file 2 and analyzed the overall output (Text S2a in Additional file **1**)  Significantly mutated genes identified by DOTS-Finder in four cancer typesGene nameARID1ACDKN1AKDM6ATP53ELF3MLL2EP3002.3E-08SPTAN1MLL3CREBBPSTAG2FOXQ1TXNIPFAT1FBXW70.0800ZNF513KLF5GPS2NHLRC1NFE2L2ERBB3RARGIRS4ELP5RPS6
Genes (35): AK9, AKT1, AOAH, ATN1, CASP8, CBFB, CDH1, CDKN1B, CTCF, FOXA1, GATA3, GNRH2, GPS2, H3C2, HNF1A, KMT2C, MAP2K4, MAP3K1, MED23, MEF2A, MYB, NCOR1, NCOR2, PIK3CA, PIK3R1, PTEN, RB1, RBMX, RUNX1, SF3B1, STXBP2, TBX3, TP53, UBC, ZFP36L1

Column: gm563.nxml--Unnamed_9
Genes (24): ARID1A, CDKN1A, CREBBP, ELF3, ELP5, EP300, ERBB3, FAT1, FBXW7, FOXQ1, GPS2, IRS4, KDM6A, KLF5, KMT2C, NFE2L2, NHLRC1, RARG, RPS6, SPTAN1, STAG2, TP53, TXNIP, ZNF513
